Paper: PMC8184241
Gene lists read by software from the paper's tables and supplementary files (Rummagene). Names were converted to human gene symbols, whatever the organism studied; row order is not kept.

Column: ott-14-3567.nxml--Gene
Caption: selected introns of 448 cancer-related genes. Eight somatic mutations were found, as summarized in **Table 1**  Shared Gene Alterations in the Pancreatic Mucoepidermoid Carcinoma (MEC)TP53ATRFLI1KRASFLT4MAGI2RBM10TNFAIP3
Genes (8): KRAS, ATR, TP53, MAGI2, RBM10, TNFAIP3, FLI1, FLT4
